Paper: PMC11350574
Source: Rummagene, which extracts columns of genes from supplementary tables. Genes are given as human symbols even where the study used another organism, and not in the table's order.

Column: au4c00485_si_001.pdf-0-S2
Genes (9): HTR1E, RPS15, RPS17, RPS19, RPS21, RPS25, RPS26, RPS27, RPS29
